Gene lists read by software from the paper's tables and supplementary files (Rummagene). Names were converted to human gene symbols, whatever the organism studied; row order is not kept.

Genes (10): ADGRF5 EMP1 GREB1 CSF2 ADORA2B PKIB EGFR PDGFC CSF1R IGF2BP3
Column: oncotarget-07-68864.nxml--Gene_name
Caption: In order to further explore the different response between MDA-MB-23**1**  Growth-related genes (top 10) expression analysis of MDA-MB-231 vs. MCF-7 mined from the NCBI database (GSE34987)GPR116EMP1ADORA2BPDGFCEGFRCSF1RIGF2BP3CSF2PKIBGREB1

Paper: PMC5356596
